Paper: PMC4028860
Gene lists read by software from the paper's tables and supplementary files (Rummagene). Names were converted to human gene symbols, whatever the organism studied; row order is not kept.

Column: 1752-0509-7-S5-S8.nxml--gene
Caption: the peptidomics approach to searching novel alternative splicing isoform in the proteomics data (Table **1**)  Novel alternative splicing isoform candidate biomarkers for breast cancer in plasmaERBB2BRCA2NTRK3BAP1PBRM1EP300
Genes (6): ERBB2, NTRK3, BAP1, PBRM1, BRCA2, EP300
